Paper: PMC12229892
Source: Rummagene, which extracts columns of genes from supplementary tables. Genes are given as human symbols even where the study used another organism, and not in the table's order.

Column: 41388_2025_Article_3448.nxml-Table_1-Target_antigens
Genes (7): CD19, CD22, CD33, ERBB2, TACSTD2, TF, TNFRSF8
